Paper: PMC7283189
Source: Rummagene, which extracts columns of genes from supplementary tables. Genes are given as human symbols even where the study used another organism, and not in the table's order.

Column: IJPH-49-753.nxml--Gene
Caption: melting curves were analyzed. The oligonucleotide sequences and relevant product size are listed in **Table 1**  Nucleotide sequences of the primers used for real-time RT-PCRUCP2ReverseBAXBCL2BIKBAKCYCSGAPDH
Genes (7): BAX CYCS BIK BCL2 GAPDH BAK1 UCP2
